Paper: PMC6432944
Source: Rummagene, which extracts columns of genes from supplementary tables. Genes are given as human symbols even where the study used another organism, and not in the table's order.

Column: NIHMS1516654-supplement-5.xlsx-Excel_Table_S4-Excel_Table_S4_Oligonucleotide_Sequences_Related_to_STAR_Methods
Caption: See **Table S4**
Genes (16): ACLY, ELOVL2, SCD, SCAP, ELOVL3, ACACA, SREBF2, ELOVL4, ELOVL6, FADS1, ELOVL5, SREBF1, ELOVL7, ELOVL1, FADS2, FASN
